Gene lists read by software from the paper's tables and supplementary files (Rummagene). Names were converted to human gene symbols, whatever the organism studied; row order is not kept.

Genes (6): ABCB1 CXCL8 CYP3A5 FGFR2 FLT4 KDR
Column: v1.xml-Table_4-BiomarkerGene

Paper: PMC4864362
